Paper: PMC8429632
Source: Rummagene, which extracts columns of genes from supplementary tables. Genes are given as human symbols even where the study used another organism, and not in the table's order.

Column: 41598_2021_Article_97306.nxml--Gene_symbol
Caption: the 11 analyzed genes were DE between the FHS-affected and the normal group (Table **3**)  Relative expression (Log2FC) and statistical significance between normal and FHS-affected broilers obtained with qPCR and comparison with RNA-Seq results for 11 candidate genesAvBD1AvBD2FBN2ANK1RHAGCSF3REPXADACOL13A1S100A9PSPH
Genes (14): FBN2 C4BPA HBE1 COL13A1 ACTN2 S100A9 TNNT3 PSPH GGT1 SEMA3E EPX DPYSL4 MYH15 MYL1

Column: 41598_2021_Article_97306.nxml--Gene
Genes (9): S100A9 RHAG PSPH EPX COL13A1 FBN2 ANK1 CSF3R ADA
